Paper: PMC13627293
Gene lists read by software from the paper's tables and supplementary files (Rummagene). Names were converted to human gene symbols, whatever the organism studied; row order is not kept.

Column: Table_2.XLSX-S2_PD_Human_All_Events-gene_name
Genes (307): FAM153A TSPAN15 SLCO4A1 NADK UNC13B UBE2B HOOK3 SYTL2 PTPRC PTGDS NDRG2 MAP4K3 PALLD EMC2 PTPRD HMGN3 RNF14 ZNF561 AFMID SUPV3L1 IMMT GPATCH8 ZNF532 SLC25A27 UQCRH MAST4 FTSJ1 PAPOLA PKP4 WDR45 CHPT1 PHYHD1 UBXN11 MAPK10 KIF3A CACNB1 DLG1 MAP2K5 ULK2 IFT43 ANK3 BRWD1 RIMS1 LETMD1 POMT2 AP2M1 TMOD2 AUTS2 BLOC1S6 ARHGAP21 SLC25A1 SPTAN1 HDAC3 NBEA TMX3 VPS53 LDB2 DCXR SGIP1 CCDC7 SMARCA2 CPT1C TNRC6A PTS TUBE1 KAT6B ST13 FAM168A CERS5 ERCC6 TMEM144 AP1G2 TLK2 CIAPIN1 ABAT CACNA2D3 PIGQ MAPK1IP1L GIGYF2 ZNF641 THOC2 GAS6 ARFGAP1 NECAP1 PHKA2 DOCK3 TOP3A TPK1 KIAA0319L ATP2B4 MED15 NDUFAF5 HPS3 GTF3A GALT GARNL3 MAU2 CCDC66 DYNC1LI2 NRCAM ARHGAP26 UCHL1 NCAM1 ANKRD36 EIF4A2 CIRBP SPG11 BABAM1 BBS1 SCAP NUBPL LGMN RUFY2 RPL3 PPFIBP1 NRXN1 MTR MEAF6 ARHGEF10 SLC35D2 INPP4A CLASP2 TMEM120A KIAA1191 CS ERC2 MORF4L1 PPP1R12B APEH ANAPC7 MATR3 FRRS1L MMS19 LCP2 HERC4 PBRM1 MAP4 SPAG9 IFFO1 KDM4C TRAP1 RPS3 IDS EXOC7 PICALM HBS1L CPNE1 MAP2K2 PRKAG2 PCCA APMAP CUTC PCBP2 NANS ABCB7 USP25 KIF21A ADAM32 LRRC49 ANKRD6 PIH1D1 CARF ARHGEF11 ARPC3 SNRPG UPF3A EPS15 RYR1 TFDP2 FCGR1A SMAD4 HP1BP3 NAV1 PHF19 IL6ST DHX30 XPO1 TNS1 BTBD8 UIMC1 ARFGEF2 KIF1B STK36 ANKRD36B NR4A2 SLC44A1 DMTF1 ANKRD27 TCF25 SENP1 AGBL4 DPM1 CATSPER2 ASCC1 SHANK2 CAP2 SLCO1A2 SENP2 DNM3 EIF4G3 MAPK12 MTG2 MLXIPL GRAMD1C SNRPN DESI1 HDAC11 NT5C2 NFYC CACNA1A BIN1 CSAD QSOX2 ROBO3 EGFL7 ZDHHC17 ACACA PAK1 SFXN4 TMEM175 LDB3 GABARAPL1 LTBP4 TMEM62 TENM4 CLASRP SLC8A2 MPV17 SPOCK2 ACADVL TTC12 DENND1A CCZ1B DNAJC19 CHD1L PPP3CB NRXN2 CREBBP KCNT1 IL17RB STX8 FOXP1 NOB1 APBB2 GSDMB COL16A1 ABI3BP ARHGAP44 SDHA APLP1 GALK2 ANK2 SND1 PTPN12 PAM TPM3 ADCYAP1R1 LUC7L3 CAMK2G KHDRBS3 PRKACB SLC35D4 CACNA1B CSMD2 MYSM1 NEIL1 PUM2 TBCE CKMT2 FUNDC2 DAP3 ERBB3 SLC25A23 HMGN5 SHANK3 ANKRD26 PTK2 KIF5A EML2 OGT CDC42BPA ANKRD36C YWHAQ FAM204A TRIM9 TRAPPC9 PTPRS DCTN1 VMP1 GRB10 RSRC2 CNOT2 ALDH1L1 SNAP91 CCDC30 GABBR2 PTPRM NCS1 QKI AGK DNAAF1 TSLIG1 ARHGAP23 NAPG ERI3 AMZ2 MYO15B

Column: Table_2.XLSX-S2_PD_Human_All_Events-gene_id
Genes (304): UBE2B PPP1R12B TNS1 TRAP1 ANK3 SFXN4 ANKRD26 NAV1 RYR1 LDB3 ANKRD27 IL6ST GSDMB FAM204A HPS3 CHD1L IDS UIMC1 ZDHHC17 CSMD2 RPL3 CATSPER2 GALT TPM3 ANKRD36 CCDC7 CPT1C ABI3BP SLC25A27 CIAPIN1 ERC2 TNRC6A NCS1 EML2 SENP2 NRXN1 SDHA PPP3CB CACNA1A ANKRD36C NANS CACNA2D3 AUTS2 KAT6B SCAP KIF21A NR4A2 ZNF532 CREBBP ALDH1L1 ARFGAP1 PUM2 BBS1 AGBL4 ABAT APLP1 PTPRD PTS KIF5A SNRPN KIF1B CPNE1 CHPT1 DYNC1LI2 CCZ1B SLCO1A2 CSAD NFYC ANK2 MAPK12 LGMN HOOK3 CAP2 PTPRM IMMT TSLIG1 ARHGAP26 KIAA0319L MAP2K5 UCHL1 MAPK10 HERC4 QKI FTSJ1 BABAM1 DMTF1 CKMT2 MAU2 SLC25A1 CLASP2 TMEM120A ARHGEF10 SHANK3 ST13 SPTAN1 EIF4G3 ARFGEF2 DPM1 MLXIPL AMZ2 TTC12 RUFY2 CLASRP MAPK1IP1L ROBO3 UNC13B GABARAPL1 MPV17 LRRC49 TFDP2 MYSM1 SHANK2 PKP4 MAP4K3 SENP1 EMC2 EGFL7 BRWD1 DENND1A NT5C2 GRB10 PPFIBP1 THOC2 NUBPL ANKRD36B SLC35D2 MEAF6 TMEM175 AP2M1 FOXP1 STX8 FRRS1L ARPC3 GIGYF2 RIMS1 NEIL1 SMAD4 ACADVL NOB1 CACNB1 VPS53 VMP1 DESI1 PTPN12 AGK DNAJC19 ATP2B4 CACNA1B BIN1 USP25 BLOC1S6 ERCC6 RNF14 INPP4A NAPG DHX30 IL17RB IFT43 DNM3 SPOCK2 HBS1L MAP2K2 ARHGEF11 POMT2 XPO1 LDB2 TUBE1 CCDC30 PCBP2 TOP3A PRKAG2 ANKRD6 ARHGAP21 TMEM144 GARNL3 SLC44A1 PHF19 MYO15B NCAM1 ULK2 KDM4C MED15 KIF3A SLCO4A1 ZNF561 MORF4L1 SLC25A23 SGIP1 DCXR PTPRC CIRBP CNOT2 CS TRIM9 KHDRBS3 ADCYAP1R1 DAP3 AP1G2 PRKACB PTPRS PALLD NRXN2 SMARCA2 APMAP GABBR2 NECAP1 DOCK3 FAM168A EIF4A2 SPG11 SNRPG PAPOLA ANAPC7 MTG2 DLG1 ERBB3 FUNDC2 PHYHD1 TCF25 LTBP4 GPATCH8 PTGDS ADAM32 PTK2 OGT TENM4 RPS3 UBXN11 GRAMD1C PAK1 PICALM CDC42BPA SPAG9 TMOD2 PHKA2 EPS15 CUTC MATR3 COL16A1 QSOX2 GALK2 HDAC3 IFFO1 CARF SUPV3L1 TMEM62 FAM153A ERI3 ABCB7 DCTN1 NDRG2 MAST4 MAP4 SLC8A2 NBEA AFMID TLK2 MMS19 TMX3 BTBD8 HMGN3 LETMD1 PIGQ CAMK2G ASCC1 MTR NDUFAF5 ARHGAP44 HP1BP3 EXOC7 PBRM1 APBB2 APEH UPF3A PIH1D1 SLC35D4 GTF3A HDAC11 ZNF641 FCGR1A CCDC66 STK36 NRCAM DNAAF1 TSPAN15 PCCA RSRC2 TPK1 KIAA1191 SND1 KCNT1 NADK TRAPPC9 UQCRH GAS6 YWHAQ SYTL2 HMGN5 LUC7L3 LCP2 PAM WDR45 CERS5 SNAP91

Column: Table_2.XLSX-S3_SCA3_Human_All_Events-gene_name
Genes (551): ARHGAP44 APEH CSMD2 NADK BRWD1 ATF2 EPB41 CLN3 MAP2K2 ACSF2 PTPN12 ABCE1 PABPC1 NCS1 CLK3 ZFYVE21 AGK PPP6R3 PDE4DIP IFT43 SFXN4 NUBPL RASGRP1 FUNDC2 TNPO1 ZDHHC14 PPP3CB TMEM144 FAM185A TBL1XR1 STAG2 OMA1 STAU2 ZDHHC17 ABAT STK39 EIF3F RIMS2 POGZ NUP85 TP53I11 ALS2 TAF1B POMT2 SNRPN SLC35D2 TCAIM EIF4A2 DCXR ANKRD26 ARMC2 TSC1 CKMT1A FOXP1 PVR IFT74 ART3 KIF13A BRWD3 MON2 ULK2 GSDMB CSAD MEAF6 CKMT1B PPP2R3C HADHB MRPL3 KMT2C NIPAL2 SRGAP3 UBR1 SPG11 DLG1 ITFG2 MTG2 ARFGEF2 PRUNE2 ABHD12 GALNS SLC8A2 SNX5 TSPAN15 CHD1L UNC13C DENND1A DRAM2 ACY1 DTNA RPL3 IDS GPATCH8 ABCB7 KHDRBS3 CPT1C MSH6 SPG7 DESI1 CAP2 ABLIM3 R3HDM1 AKTIP DYM NCSTN PKP4 RNF10 TMEM175 HFM1 NCAM1 RANBP3 MED17 ERI1 SAXO4 CACNB4 CDK5RAP2 PRKACB INPP5B RSRC2 DYNC1H1 ACTN1 CLASP2 UBXN4 RBBP8 UBA3 CTDSP2 NAE1 GALK2 RAD54L SNAP25 MGLL RIMS1 ARHGEF11 SLC25A27 ADD3 CIRBP ERI3 KDM4C MYSM1 POLD2 ADAM22 CPNE1 NBEA PTPRD RALGPS1 GDAP1 RBM39 ATP9B LRRC49 POLB TRIM23 HDAC8 ATXN2 PAX2 AFMID MYO15B NRDE2 ASCC1 ACACA DNAJC19 MAP4K3 TERF2 MTCH1 ASH1L RPS6KA3 PDCD2 RNF14 SGCA DPM1 VIPAS39 IFFO1 ABHD5 CLASP1 HDAC3 DOCK3 HOOK3 RRP1 PTS CCZ1B DKK3 ANXA6 SHANK2 BMPER ATP2B1 PHF19 CDH23 PCCA CACNA2D1 TXNDC11 SAAL1 SLC44A1 UQCRH KCNQ2 ZNF532 EXPH5 BBS5 ATP2B4 NOB1 BABAM1 RFX5 PTPRC ASAH1 KIAA0319L PARN SLC25A16 APBB2 USP36 NDUFA10 PPM1K EML5 CERKL MPV17 INPP4A PRPF40B TRPC1 NUCB2 PPA2 NEIL1 MTR TRIM37 CCDC66 CLASRP NRXN1 VPS8 LDLRAP1 TFB1M SLC12A5 STAM PTK2 NPIPA1 RALGAPA1 SLC2A11 SPAG9 RUFY2 APPL2 FAM204A HGS OPA1 RTCA MYO6 TPR CARF MMS19 RBFOX2 ATP1B3 ERC2 TRIM9 PALLD SMAD4 LETMD1 CDK14 BLOC1S6 KIAA1191 ZNF562 TMOD2 ARRB1 MED15 OSBPL9 NDRG2 ACSS2 UIMC1 RAB24 MAP2K6 LARP1 UROS ANKRD36 CHRD ELP2 APLP1 ERCC6 PUM1 SUPV3L1 CREBL2 ZDHHC20 PICALM DHRS1 ARFGAP2 ARFGAP1 FRRS1L GTF2IRD2B FAM169A PAM NAP1L4 MLXIPL MATR3 TPM1 EZH1 NT5C2 TLK2 ATG7 GAS6 EIF4G3 POMT1 SYNE1 CREBBP HERC4 GABBR2 CCDC7 SENP2 DIP2B PHKA2 SENP1 SDHA CATSPER2 DGKA ZNF561 BIRC6 SGIP1 DAP3 STK36 UCHL1 TSLIG1 CACNA1B NDUFS2 THOC2 WDR59 KIF1B SCAP DYNC1LI2 ARPP21 TRMT2B CADPS2 ANXA5 EXOC7 ARHGEF6 APMAP USP15 ABLIM1 YWHAQ RNF144A TRPM7 SPOCK2 LUC7L MAPK10 VPS53 FBRS PRKAR2A NECAP1 TFDP2 MPHOSPH9 TCF25 OSBP2 VMP1 HPS3 CAMK2B BBS9 CHKB BBS1 CCDC136 GRAMD1C TMEM245 AP1G2 HSF4 ETV1 TRAP1 LMBRD1 NDRG4 USP9Y TRANK1 TTC12 UBE2B ACADVL CHPT1 NUP43 PIH1D1 SYTL2 CCDC30 CMYA5 DNAJB14 ANKRD27 ANK3 ST7L AQP7 MAST4 KCNT1 UBXN11 ST13 TENM4 LYPLAL1 SLC20A2 NAAA NRCAM NUP214 CERS5 DNM3 NDUFAF5 RAB37 ANKRD6 TMEM62 NDUFAF6 GRAMD1B MAP3K5 KIF3A SNAP91 VRK3 MAPK12 BRCC3 RIPK2 ARL6 SMARCA2 MADD EIF2D CMSS1 MYO15A TAB2 NR4A2 CAMK4 TRAPPC9 NBEAL1 CCDC159 GLMN RNASEH2B PUM2 HLTF ZNF641 MTHFD1L HP1BP3 TMEM67 PLA2G4C CAMK2G ABR IFT52 AP2M1 WWP1 GALT PIK3C3 MICAL2 GABRA1 CD99 ANKRD36B DMTF1 SIL1 DUS2 PAPOLA PAK1 TOP3A DCTN1 PCBP2 XPO1 DDB2 ASAP1 CDC27 UPF3A LUC7L3 NRXN2 USP25 CACNA1E FAM153A GTF3A P2RX4 ARHGAP21 DGKD EMC2 GSS MYH10 GARNL3 ARIH2 STK33 VAV3 TTC7B TCF4 NEB ELMO2 TP53BP1 EML2 SND1 SPINT2 CACNA1A NAV1 RAB18 MDC1 SDCCAG8 TARDBP SSR1 RYR1 TMX3 TUBE1 SLC8A1 COL21A1 PSEN2 FANCL ISCU CUTC ANK2 TBCE EIF2AK4 TADA2A SCP2 EIF2B3 PNKP ADCYAP1R1 NFYC PTCD2 ZCCHC14 DHX30 PTPRS MECR ANKRD36C GIGYF2 ANAPC7 NAPG MVK CADPS SPAST MTCH2 MCU MAP2K5 BTBD8 TPM3 DDHD1 RALGAPB FAM133B COQ6 SHANK3 CAPRIN2 RANBP9 PIGT IQSEC1 PRKAG2 FRYL KAT6B SRGAP2B SLC39A11 MPHOSPH6 SNRPG SLCO4A1 TRAPPC8 AMZ2 ZNF334 ILKAP ARHGAP26 TNRC6A PPFIA4 SLC25A23 AUTS2 MAP4 CALB1 QSOX2 GRB10 OGT DPP7 EPS15 GTF2H3 RANBP10 ULK3 POLM CS CLHC1 KIF21A HK1 GPHN SLC35D4

Column: Table_2.XLSX-S3_SCA3_Human_All_Events-gene_id
Genes (548): PAX2 DKK3 RALGAPB ERC2 RIMS1 CAMK2B SPG7 CLN3 GTF2IRD2B ANKRD36 CLASP2 RNF10 PIGT BMPER NDUFA10 MYO15B ERI1 KHDRBS3 PRUNE2 TRMT2B KIAA0319L TCF4 ALS2 NBEA ABLIM1 KAT6B EPS15 LMBRD1 AP2M1 RFX5 STK36 CCDC66 SLC20A2 ACSS2 RIPK2 BLOC1S6 RPL3 IQSEC1 SLC35D4 CARF NUBPL ARRB1 UBR1 INPP4A CACNA1E STAU2 ZNF334 CAMK4 LUC7L CADPS POGZ SNAP25 IFT43 UBXN4 ATP2B4 RTCA OSBP2 PRPF40B ARHGEF6 APLP1 PRKACB USP25 SLC8A2 PTK2 SLC35D2 MMS19 DGKA ASAH1 SLC2A11 STAG2 BTBD8 LUC7L3 CAPRIN2 FAM185A DDHD1 UCHL1 CPT1C CD99 CDH23 TBL1XR1 MED17 ACADVL ANKRD36B YWHAQ ARMC2 ZNF562 NPIPA1 EIF4G3 SMAD4 RANBP3 ARHGAP44 TMEM62 HGS AGK OPA1 CHRD ILKAP SLC44A1 ZFYVE21 ANKRD26 SPG11 DPP7 CREBL2 NAAA CCDC30 GTF3A DCXR PPP3CB MYSM1 PTPN12 SLC39A11 PAPOLA TP53I11 FBRS CAP2 ARFGEF2 ULK2 TFDP2 MAST4 BRCC3 CERS5 CACNA1A PLA2G4C PTS GSS RSRC2 NDUFAF5 PAK1 DNAJC19 TFB1M UIMC1 LARP1 MAPK10 KIF13A NEIL1 DNAJB14 ANXA5 DGKD CACNA1B MTG2 NEB CDK14 NIPAL2 VPS8 TMX3 ANAPC7 ARPP21 TRPC1 CKMT1A CHKB FAM133B NCSTN FANCL TMEM245 CCDC159 RRP1 THOC2 HP1BP3 VRK3 TTC7B AUTS2 SLC25A27 OGT TXNDC11 GAS6 ELP2 XPO1 LETMD1 ETV1 COL21A1 MTCH2 INPP5B MAP4K3 ASH1L KIAA1191 GDAP1 DLG1 BRWD3 CHPT1 TMOD2 HADHB KIF3A GPHN PKP4 PPP2R3C ZNF561 TRAPPC8 APEH NCAM1 ZDHHC14 POMT2 ADCYAP1R1 VPS53 CAMK2G RBBP8 MLXIPL NUP43 MYH10 PUM1 MON2 TP53BP1 CADPS2 EZH1 SCAP TARDBP POLB EIF4A2 DYM BIRC6 GTF2H3 SFXN4 WDR59 MAP2K5 HERC4 KIF1B RBM39 CCZ1B SAAL1 MICAL2 PNKP SPAG9 HOOK3 TPR DHX30 NECAP1 DTNA CIRBP PPA2 MECR TRPM7 PTPRC NAE1 DENND1A POMT1 ABHD12 RANBP10 TMEM144 TRAP1 APMAP FAM204A AQP7 ARFGAP1 NDRG4 HDAC8 DIP2B CSAD PCBP2 ATXN2 AMZ2 UNC13C DESI1 MAPK12 TOP3A ATF2 NOB1 FOXP1 ZNF532 NR4A2 STK39 SLC12A5 TERF2 CS MGLL OMA1 SYNE1 MYO15A HDAC3 NRDE2 BABAM1 CSMD2 PPM1K NFYC NRXN1 MAP4 SCP2 UBA3 MATR3 STAM TSLIG1 ARHGAP26 STK33 USP15 SLCO4A1 BBS1 CLASRP GALK2 CACNA2D1 CLHC1 PTPRD ATP9B POLM ABR ANXA6 PIK3C3 EIF2B3 KMT2C PSEN2 MYO6 DHRS1 ACTN1 TCF25 SUPV3L1 NDUFS2 P2RX4 NADK ZDHHC17 ADAM22 GRB10 TLK2 SND1 ADD3 GRAMD1B CHD1L MADD HPS3 UQCRH FRYL ST7L POLD2 MVK FAM169A PABPC1 LDLRAP1 TMEM175 EMC2 AP1G2 EXPH5 KDM4C SPAST UBXN11 PRKAR2A NBEAL1 NCS1 MTCH1 CDK5RAP2 TRIM9 CACNB4 ABCB7 CCDC7 DAP3 ANKRD36C GALNS PTCD2 RUFY2 CALB1 NRCAM AFMID BBS9 PHF19 PDE4DIP VAV3 HLTF ASCC1 GIGYF2 DOCK3 IFT52 CKMT1B RPS6KA3 HSF4 NDUFAF6 DUS2 MED15 FUNDC2 ERI3 PDCD2 ASAP1 TNPO1 APBB2 TSPAN15 MTR LYPLAL1 DNM3 CMYA5 SNRPG COQ6 ART3 ANK3 SRGAP2B ATG7 MPV17 ISCU SGCA BBS5 NUCB2 CTDSP2 EML5 ARL6 CPNE1 MPHOSPH6 ELMO2 CMSS1 TPM3 TNRC6A SNX5 RAB37 DMTF1 SYTL2 RASGRP1 WWP1 CLK3 DYNC1H1 ANKRD6 SNAP91 APPL2 DPM1 GARNL3 TCAIM DDB2 SENP1 ATP1B3 PCCA PHKA2 SNRPN MCU RNASEH2B ACSF2 SLC8A1 CDC27 ST13 MAP2K2 IFFO1 NAP1L4 ZNF641 RBFOX2 ABCE1 ABLIM3 SAXO4 PAM SPOCK2 NT5C2 PIH1D1 LRRC49 TUBE1 MRPL3 USP36 CCDC136 RIMS2 RANBP9 DYNC1LI2 PTPRS USP9Y DCTN1 ABAT SMARCA2 EPB41 ARFGAP2 TAB2 MSH6 SIL1 UBE2B NRXN2 PPP6R3 BRWD1 PICALM NAV1 SHANK3 RAB24 UROS GPATCH8 MPHOSPH9 HFM1 TRIM23 MDC1 GSDMB TTC12 CATSPER2 ITFG2 PRKAG2 SRGAP3 ERCC6 RNF144A ZCCHC14 OSBPL9 NUP85 CLASP1 VIPAS39 PVR ANKRD27 EIF2D FAM153A DRAM2 RNF14 CERKL EIF2AK4 TRANK1 CREBBP NAPG GALT PARN GABBR2 RALGAPA1 HK1 ARHGEF11 AKTIP TPM1 EML2 ARHGAP21 MTHFD1L ANK2 TRAPPC9 TRIM37 KIF21A TENM4 SLC25A23 CUTC ZDHHC20 SPINT2 PALLD MEAF6 GABRA1 RAB18 ARIH2 SENP2 SSR1 MAP2K6 QSOX2 ABHD5 TSC1 R3HDM1 RAD54L SLC25A16 UPF3A PUM2 NUP214 KCNT1 SDCCAG8 RALGPS1 IDS GRAMD1C EIF3F TAF1B RYR1 NDRG2 ULK3 KCNQ2 ATP2B1 PPFIA4 ACY1 TMEM67 EXOC7 FRRS1L GLMN SHANK2 SDHA MAP3K5 VMP1 SGIP1 IFT74

Column: Table_2.XLSX-S4_PD_Cells_All_Events-gene_name; Table_2.XLSX-S4_PD_Cells_All_Events-gene_id
Genes (294): ZFYVE21 VMP1 ADAM22 PPP2R5C TBL1XR1 NUP107 DHX30 SENP2 CCNB1 CD47 RAD54L PTPRS PCBP2 SPTAN1 UBE2V1 RPL5 RTCA FRMD8 TMEM94 CTBP1 APBB2 MTCH2 VRK3 PHF14 SPNS1 ARFGAP2 FKBP8 ZDHHC16 HNRNPH1 NDUFAF5 AMZ2 HNRNPA1 PAM SLCO4A1 PTK2 HAUS2 DENND1A NIN DECR1 NANS CDK4 RANBP9 HDAC2 NOB1 ZNF532 SLC29A1 ADD3 TAB2 PKN1 AIG1 ATP5PO TMEM62 RPS3 ANKRD27 TRIM41 CKB MAPKAP1 TRAPPC9 TMEM68 MYO18A USP10 TNFRSF25 DNAJC4 RALY PHKA2 MRPL3 FAM168A PPFIBP1 NADK AFMID ATP5MJ MAP2K2 TRPT1 PIK3C3 PRC1 PAQR3 CLASP1 NAP1L4 BEGAIN QARS1 GMPR2 NSD2 PITPNA ANKMY1 HDAC3 ISYNA1 GSS SLC25A17 RPL18A SNRPG PTPRU MEIS2 SFXN4 RUFY3 POLD2 FANCI HNRNPA2B1 TFAP2B LGALS3BP STK25 DPM1 HMGN3 SNAP91 TFDP2 UCHL1 TEAD2 EHMT1 CHID1 EML5 ATP5F1B PAPOLA GNB2 RETREG3 PUM1 DMTF1 PHF19 SLC38A10 USP3 TMEM98 PTS CRAMP1 PDCD2 CAMK2G KHDRBS3 SCAP APLP1 ALKBH3 IDS NCS1 LETMD1 SGIP1 POLB SELENOW RPL41 MCRIP2 RPL3 FBH1 DPH7 ZNF232 DNM1 CCZ1B PABPC1L TCP11L1 UPF3A WRAP73 TSLIG3B MMS19 SLC35D4 CPT1C SAAL1 KATNBL1 CERS5 ADPGK OGT CHD1L TTC8 HSD11B1L TM7SF3 MRPL55 IRF7 MRPS6 CUTC RBBP8 SRCIN1 MAPK10 UIMC1 UCHL3 RBFOX2 FBRS ATP6V0A1 CPNE1 HSCB EIF4A2 EEF1D DAZAP1 TLK2 TBCD SENP1 CACNA2D1 HEXD OSBPL9 PTBP1 FYN WDR62 IFT43 MRPL27 CIAPIN1 UBE2B MPP3 CS ERO1A MAP4 ST7 ERI3 LGALS1 GPS1 LSM2 PCGF6 USE1 SCLY TLE1 BUD23 MLLT10 MACROD1 SHKBP1 SPRED3 AGK MORF4L1 ACLY AUTS2 TSPAN15 NASP BIN1 CDKN3 APOO PAK1 TMEM39A TSLIG1 PPP2R3C FKBP9 MXD3 LTBP4 TNNT1 PITPNC1 ATG4B RACK1 POMT2 PUM2 MELK P2RX4 RET STX8 PICALM MEAF6 XPO1 GPC2 ANAPC7 ARPC3 CLASP2 PPFIA4 GAS6 EIF4G1 AOPEP SLC35D2 ZDHHC5 DOCK7 DNAJC19 TMEM175 RIPK2 PALLD KIAA1191 EXTL2 TLE2 DPAGT1 MTSS2 PHF21B UQCRH NAE1 ZDHHC17 NDUFS2 RNF10 TULP3 BTN3A1 ISCU MECR GTF2A2 YWHAQ RNPEPL1 SLC8A2 RAVER1 SH3GLB2 ACACA GTF3A ZCCHC14 MAPK1IP1L CNOT8 OPA1 MARS1 CACNB3 SMC4 CTDSP2 BABAM1 GSTCD MRPL33 ACSS2 HP1BP3 KCNQ2 ZNF561 NBPF15 KIF2C PPIL6 HSF4 FAM163A PRPSAP2

Column: Table_2.XLSX-S5_SCA3_Cells_All_Events-gene_name; Table_2.XLSX-S5_SCA3_Cells_All_Events-gene_id
Genes (328): SCLY RUFY3 TCF4 GNB2 RTCA TRAP1 PCLO NADK TCF25 EHMT1 TK1 OPA1 GPC2 PPFIA4 EYA1 HP1BP3 CIAPIN1 TRPT1 ZDHHC5 PPP2R5C RPL13A LETMD1 ANKS6 TMEM94 SPATA20 CLHC1 SCAP ANAPC7 RIPK2 TSLIG1 MAPK1IP1L NIN PAPOLA TLE2 MGAT5B TERF2 ZSWIM7 COQ8B SPNS1 SLC37A3 RUVBL2 NPEPPS AMZ2 FANCA PIP5KL1 DPM1 BUD23 APMAP ABHD12 TRMT1 ERI3 APEH CNIH4 ANKRD27 GATAD2A TSPOAP1 TCP11L1 BAZ1A FKBP9 ZNF532 KIF21A AGK GABBR1 RET MARS1 TSLIG3B CHTF18 PIGA RGS12 TAB2 CAP2 ZNF334 HAUS2 DDR2 DCXR SFT2D1 CACNB4 PTK2 ATP5PO UBXN11 SNRPG LSM5 MED6 PHF14 SGIP1 CACNA2D1 MCM8 CBX3 MRPL3 FANCI CERS5 TFAP2B CNOT8 CAMK2G SLC2A11 CCDC150 HNRNPA1 SFXN4 ARIH2 SMC4 SLC29A1 MRPL19 GMPR2 CPSF7 PHF21B ASCC1 RGS5 CRAMP1 USP3 TLK2 RETREG3 UGP2 PABPC1 KCTD17 MPV17 ARFGEF2 DNAJC19 TNFRSF25 GTF3A NT5C2 OSBPL9 FAM163A KCNQ2 PCGF6 DPP7 ZNF827 VMP1 GTF2A2 KIAA1191 RAD54L PALLD HSD11B1L SRCIN1 ISCU TNNT1 SLC25A23 FSD1L SLC25A17 TMEM98 ZNF232 UPF3A NDUFAF5 NCS1 DAP3 PITPNA RPL41 TRIM41 NAA20 SCAMP2 ABHD14B OGT VRK3 SLCO4A1 PVR SENP1 SSR1 SMIM29 HSF4 NAPG KIAA0319L IL11RA HSCB ARHGEF12 UBE3A MAPK8IP3 PDCD2 MAP2K2 USP10 CIRBP USE1 DNM1 TIMM50 WDR62 RNF10 CTDSP2 PKN1 TNRC6A STK25 HGS ADD3 SPG21 CARF PAK1 ZDHHC16 MYG1 TAF1B TMX3 CKB MCRIP2 HDAC3 NAE1 ALKBH3 DECR1 CACNB1 ZFPL1 RANBP3 FBH1 DRAM2 LGALS1 COMMD3 MEIS2 PGS1 TM7SF3 TBL1XR1 NBEA CCZ1B SLC25A39 WDR90 INPP4A ZNF655 BLOC1S6 DPH7 WDR20 STRN4 MLLT10 MRPL55 SELENOW NAV1 CIP2A MEAF6 TRPC1 NCSTN SNX2 TUBE1 IFT43 NDUFS2 RAD51 ELMO2 DDB2 CS NOB1 NSFL1C BEGAIN TFDP2 SPRED3 BROX IRF7 PPIA GSS NDUFB2 RBBP8 UBE2V1 TCP1 NUP85 TOM1L1 ZDHHC17 PABPC1L ST7 EIF4G1 UNC13A NPLOC4 MRPS6 MYH10 CACNB3 DDAH2 CDK4 MGAT4B PRPF40B CNOT2 DPAGT1 TMEM68 GEN1 HACD1 AIG1 PRC1 ACACA RASSF7 CIZ1 HNRNPD MECR CSAD DMTF1 RALGPS1 PUM2 FBRS AOPEP ARPC3 BABAM1 PTS MLF2 POLD2 MMS19 SAAL1 AUTS2 STYXL1 MTSS2 PHF19 SUDS3 QARS1 CPT1C LARP1 RPS3 P2RX4 RNF167 LSM2 TBC1D17 PTBP1 SHANK3 MPP3 RFX5 UIMC1 KHDRBS3 RDH13 SH3GLB2 APLP2 PTPN12 AFMID ANK2 PIH1D1 SEPTIN6 XPO1 CHD1L ANKMY1 ZNF561 POMT2 UBE2B EML5 NUP58 PTPRU LRRC49 UCK2 CPNE1 TENM4 EEF1D AP1G2 YWHAQ CUTC CLN3
